Paper: PMC1896162
Source: Rummagene, which extracts columns of genes from supplementary tables. Genes are given as human symbols even where the study used another organism, and not in the table's order.

Column: 1471-213X-7-58.nxml--Gene
Caption: good morphology [26] were collected from three independent in vitro cultures [see Additional file **1**]  Primer details used for qRT-PCRB2MBACTGAPDHH2APGK1S18UBC
Genes (5): B2M, GAPDH, PGK1, RPS18, UBC
